Paper: PMC9833375
Source: Rummagene, which extracts columns of genes from supplementary tables. Genes are given as human symbols even where the study used another organism, and not in the table's order.

Column: v1.xml-Table_1-Gene_name
Genes (25): SUV39H2, EEF2KMT, KMT5C, NSD2, KMT5B, SETMAR, KMT5A, KMT2A, KMT2E, SETD4, SMYD2, NSD3, EEF1AKMT2, SETD9, METTL21A, METTL22, SMYD5, KMT2C, SUV39H1, SETD7, VCPKMT, SETD6, SMYD3, ETFBKMT, CAMKMT
